Paper: PMC11193012
Gene lists read by software from the paper's tables and supplementary files (Rummagene). Names were converted to human gene symbols, whatever the organism studied; row order is not kept.

Column: main.nxml-Table_1-Protein
Genes (10): EEF2 EIF4A1 HSP90AA1 HSP90AB1 HSPA8 MYH9 PLEC SLC3A2 STAT1 TUBB4B
